Paper: PMC7222608
Gene lists read by software from the paper's tables and supplementary files (Rummagene). Names were converted to human gene symbols, whatever the organism studied; row order is not kept.

Column: ECAM2020-7193832.nxml--Gene
Caption: gene-related peptide (CALCA). The interaction between the target and the target is 18 sides. **Table 4**  Ten key nodes in QSP treatment of NP target PPI networks and their topological propertiesDRD2CHRM2ADRB2HTR7OPRM1HTR2ASLC6A4HTR2CCHRM1CALCA
Genes (48): ABCB1 ADORA1 ADORA2A ADRA1A ADRA1B ADRA1D ADRA2A ADRA2B ADRA2C ADRB1 ADRB2 CACNA1A CACNA1B CALCA CHRM1 CHRM2 CHRM3 CHRM4 CHRM5 DRD1 DRD2 DRD5 ESR1 GABRA2 GABRD GABRG3 GRIN2B HRH1 HRH2 HTR1A HTR2A HTR2C HTR7 KCNH2 MAOB OPRD1 OPRK1 OPRM1 PTGS1 PTGS2 SCN10A SCN1A SLC6A2 SLC6A3 SLC6A4 TNF TRPM8 TRPV1

Column: ECAM2020-7193832.nxml--Name
Genes (10): ADRB2 CALCA CHRM1 CHRM2 DRD2 HTR2A HTR2C HTR7 OPRM1 SLC6A4
